Paper: PMC4021532
Source: Rummagene, which extracts columns of genes from supplementary tables. Genes are given as human symbols even where the study used another organism, and not in the table's order.

Column: bjc2014201x2.doc-0-Gene
Caption: Click here for additional data file
Genes (19): ALDH16A1, ALDH18A1, ALDH1A1, ALDH1A2, ALDH1A3, ALDH1B1, ALDH1L1, ALDH1L2, ALDH2, ALDH3A1, ALDH3A2, ALDH3B1, ALDH3B2, ALDH4A1, ALDH5A1, ALDH6A1, ALDH7A1, ALDH8A1, ALDH9A1

Column: bjc2014201x1.doc-0-Gene
Caption: Click here for additional data file
Genes (18): ALDH16A1, ALDH18A1, ALDH1A1, ALDH1A2, ALDH1A3, ALDH1B1, ALDH1L1, ALDH1L2, ALDH2, ALDH3A2, ALDH3B1, ALDH3B2, ALDH4A1, ALDH5A1, ALDH6A1, ALDH7A1, ALDH8A1, ALDH9A1
